Gene lists read by software from the paper's tables and supplementary files (Rummagene). Names were converted to human gene symbols, whatever the organism studied; row order is not kept.

Genes (9): ACO1, ALB, CP, DPP4, FTH1, HBA1, SLC39A14, SOD2, TFRC
Column: v1.xml-Table_2-Protein

Paper: PMC13513504
